Gene lists read by software from the paper's tables and supplementary files (Rummagene). Names were converted to human gene symbols, whatever the organism studied; row order is not kept.

Genes (5): IL10 IL13 IL17A IL2 IL4
Column: abd-93-06-0829.nxml--Cytokine
Caption: values of the medians for the cytokines IFN-γ, IL-2, IL-10, IL-17, IL-23 and TNF-α (**Table 3**)  Comparison of the medians of eight cytokines (IFN-γ, IL-2, IL-4, IL-10, IL-13, IL-17, IL-23 and TNF-α) in chronic and acute eczemas triggered by nickel - 2013 to 2016IFN-γIL-2IL-4IL-10IL-13IL-17IL-23TNF-α

Paper: PMC6256231
